Paper: PMC11911106
Source: Rummagene, which extracts columns of genes from supplementary tables. Genes are given as human symbols even where the study used another organism, and not in the table's order.

Column: CNS-31-e70330-s002.docx-1-Gene
Genes (11): ABCC3, CPA4, DPY19L1, FBXO17, FBXO39, GALNT5, NNMT, SOCS1, TOM1L1, TUBA1C, ZDHHC22
